Source: Rummagene, which extracts columns of genes from supplementary tables. Genes are given as human symbols even where the study used another organism, and not in the table's order.

Genes (8): ANK1, AOPEP, CTDSP2, CTDSPL, IGF2, MCM7, NDE1, NFYC
Column: gkq056.nxml--Host_gene
Caption: of LPS-up-regulated miRNAs were identified as cluster miRNAs as implicated by previous studies (18) (**Table 1**)  Analysis of LPS-up-regulated miRNAs in cholangiocytes reveals potential transactivation of their genes by NF-κBC21orf34C9orf3NFYCC6orf155DLEU2CTDSPLCTDSP2MCM7C13orf25IGF2NDE1ANK1

Paper: PMC2879527
